Paper: PMC10577322
Source: Rummagene, which extracts columns of genes from supplementary tables. Genes are given as human symbols even where the study used another organism, and not in the table's order.

Column: Table2.XLSX-Sheet1-Merge
Caption: Click here for additional data file
Genes (82): ABO ACE AKR1B1 AKT1 ALB ALDH2 AMD1 AR ARSA BCHE BMP2 BMP7 CA2 CANT1 CASP3 CAT CTSB CTSK CYP19A1 DPP4 DUSP6 EGFR ESR1 ESR2 ESRRA F10 FABP3 FABP4 FDPS FGFR1 GC GLO1 GSR GSTM1 GSTP1 HMGCR HMOX1 HSD11B1 HSP90AA1 IGF1 IGF1R JAK2 KAT2B KIT MAPK1 MAPK14 MAPK8 MMP1 MMP13 MMP2 MMP3 MMP9 NOS3 NR1I2 NR3C1 PAH PIK3CG PLG PPARA PPARG PRKACA PTPN11 QPCT RARG RBP4 REN RORA SEC14L2 SERPINA1 SETD7 SHBG SOD2 SPARC SRC SRM STAT1 SULT2A1 TGFBR1 TGM2 TPH1 TTR VDR

Column: Table2.XLSX-Sheet1-Symbol; Table2.XLSX-Sheet1-Symbol_1
Caption: Click here for additional data file
Genes (48): ACE AKR1B1 AKT1 ALDH2 AR BCHE CA2 CASP3 CYP19A1 DPP4 EGFR ESR1 ESR2 F10 FABP4 FGFR1 GSR GSTM1 GSTP1 HMGCR HMOX1 HSD11B1 HSP90AA1 IGF1 IGF1R JAK2 KIT MAPK1 MAPK14 MAPK8 MMP1 MMP2 MMP3 MMP9 NR1I2 NR3C1 PIK3CG PPARA PPARG PRKACA PTPN11 RBP4 REN SHBG SRC TGFBR1 TTR VDR

Column: Table2.XLSX-Sheet2-Symbol
Caption: Click here for additional data file
Genes (42): ABO ACE AKR1B1 AKT1 ALB ALDH2 AMD1 AR ARSA BCHE BMP2 BMP7 CA2 CANT1 CASP3 CAT CBS CTSB CTSK CYP19A1 DPP4 DUSP6 EGFR ESR1 ESR2 ESRRA F10 FABP3 FABP4 FDPS FGFR1 GC GLO1 GSR GSTM1 GSTP1 HMGCR HMOX1 HSD11B1 HSP90AA1 IGF1 IGF1R

Column: Table2.XLSX-Sheet2-Symbol_1
Caption: Click here for additional data file
Genes (41): JAK2 KAT2B KIT MAPK1 MAPK14 MAPK8 MMP1 MMP13 MMP2 MMP3 MMP9 NOS3 NR1I2 NR3C1 PAH PIK3CG PLG PPARA PPARG PRKACA PTPN11 QPCT RARG RBP4 REN RORA SEC14L2 SERPINA1 SETD7 SHBG SOD2 SPARC SRC SRM STAT1 SULT2A1 TGFBR1 TGM2 TPH1 TTR VDR
